Source: Rummagene, which extracts columns of genes from supplementary tables. Genes are given as human symbols even where the study used another organism, and not in the table's order.

Genes (101): AHNAK2, AKAP12, BCAR1, CACYBP, CALD1, CAVIN1, CD59, CKAP4, COL18A1, COL4A1, COL4A2, CRIP2, CTNNA1, CTNND1, CTTN, DBN1, DNAJB4, DPYSL3, DYNC1I2, ECE1, ECI2, EEA1, ENG, EPB41L3, FDXR, FKBP10, FLNB, FLNC, FN1, FSCN1, GADD45GIP1, GNS, H1-0, HDGFL2, HDLBP, HEXB, HHIP, HNRNPAB, HSPB1, HSPG2, IFI16, IGF2BP1, IGF2BP3, ITGA5, ITGAV, ITGB1, KPNA2, KRT18, KRT7, LAMA4, LAMB1, LAMC1, LIMA1, LMNA, LRRC59, LUZP1, MAP1B, MAP4, MARCKS, MCAM, MMRN2, MYO6, MYOF, NES, NPM1, NT5E, P3H1, P3H3, PALM2AKAP2, PAPSS2, PDIA4, PDIA5, PDLIM4, PLOD1, PLOD3, PLS3, PRDX4, PXDN, RAB13, RAI14, RALA, RASIP1, REXO2, RRBP1, SEC23A, SERPINE1, SERPINH1, SLC25A24, SRPRB, SSB, STAU1, TGM2, TJP2, TUBB6, TXNDC5, UCHL1, VAT1, VIM, VWF, WARS1, YBX1
Column: 41598_2017_12571_MOESM2_ESM.xlsx-EC_signautre-Supplementary_Table_1_List_of_101_endothelial_lineage_signature_genes
Caption: Next, to systematically analyze the transcriptome and proteome at the transitions from MNCs to CD**1**  Supplementary Table 1

Paper: PMC5622095
